Paper: PMC6704276
Gene lists read by software from the paper's tables and supplementary files (Rummagene). Names were converted to human gene symbols, whatever the organism studied; row order is not kept.

Column: 216_2019_1983_MOESM3_ESM.xlsx-Supplementary_table_3-T_Gene_names
Caption: proteins remained to characterize the molecular properties of the different tumor subpopulations (ESM, Table **S5**)  (XLSX 157 kb)
Genes (958): A2M, AARS1, ABCD3, ABCF1, ACADM, ACADSB, ACADVL, ACAT1, ACBD3, ACIN1, ACLY, ACO2, ACOT13, ACOX3, ACTN1, ACTN4, ACTR2, ACTR3, ADAR, ADH1A, ADH5, AEBP1, AFDN, AGR2, AGR3, AGT, AHCY, AHNAK, AHSG, AIMP1, AK1, AK2, AKAP9, AKR1A1, AKR7A2, ALCAM, ALDH16A1, ALDH18A1, ALDH2, ALDH5A1, ALDH6A1, ALDH7A1, ALDH9A1, ALDOA, ALDOC, ALYREF, AMBP, ANP32A, ANP32B, ANXA1, ANXA4, ANXA5, ANXA6, AP2M1, AP3B1, APCS, APEH, APEX1, API5, APIP, APMAP, APOA1, APOA2, APOB, APOD, APOE, APOH, ARCN1, ARFGEF1, ARHGAP1, ARHGDIA, ARHGDIB, ARL3, ARPC1B, ARPC2, ARPC4, ARPC5, ASAH1, ASMTL, ASPN, ATIC, ATOX1, ATP1A1, ATP1B1, ATP2A2, ATP2A3, ATP5F1A, ATP5F1B, ATP5F1D, ATP5PO, ATP6V1A, ATP6V1B2, AZGP1, BAG3, BAZ1B, BCAM, BCL2L13, BCLAF1, BGN, BLMH, BLVRA, BLVRB, BTF3, C1QBP, C3, C4BPA, CA1, CA12, CA2, CACYBP, CALD1, CALML3, CALML5, CALR, CALU, CAND1, CANX, CAP1, CAPG, CAPN1, CAPN2, CAPNS1, CAPRIN1, CAPS, CAPZA1, CAPZB, CARS1, CASP14, CAST, CAT, CBR1, CBX1, CBX3, CBX5, CCAR2, CCT2, CCT3, CCT4, CCT5, CCT6A, CCT7, CCT8, CD59, CD5L, CDC37, CDC42, CDC5L, CDH1, CDS2, CDV3, CFB, CFH, CFL1, CGN, CHCHD3, CHMP4B, CIRBP, CKAP4, CLIC1, CLINT1, CLTA, CLTC, CLU, CMBL, CMPK1, CNDP2, CNOT12, CNPY2, COL12A1, COL14A1, COL1A1, COL1A2, COL3A1, COL6A1, COL6A2, COL6A3, COMP, COPA, COPB1, COPB2, COPG1, CORO1A, CORO1B, CORO1C, COTL1, COX5B, CP, CPNE1, CPNE3, CPSF6, CRABP2, CRIP1, CRIP2, CS, CSDE1, CSE1L, CSNK2B, CSRP1, CST3, CSTA, CSTB, CTHRC1, CTNNA1, CTNNB1, CTNND1, CTPS2, CTSB, CTSD, CTTN, CYB5A, CYB5R1, CYB5R3, CYCS, DARS1, DBI, DBNL, DCD, DCLK1, DCN, DCPH1, DCTN1, DCTN2, DCXR, DDB1, DDOST, DDX1, DDX17, DDX46, DDX5, DECR1, DENR, DHRS2, DHX15, DHX9, DKC1, DLD, DLST, DNAJB1, DNAJB11, DNPEP, DNPH1, DPP3, DPP7, DPT, DPYSL2, DPYSL3, DSC1, DSG1, DSG2, DSP, DSTN, DYNC1H1, DYNC1I2, DYNC1LI1, DYNLL1, ECH1, ECHS1, ECI1, ECM1, EEA1, EEF1B2, EEF1D, EEF1G, EEF2, EFTUD2, EHD4, EIF2S1, EIF2S2, EIF3A, EIF3B, EIF3D, EIF3G, EIF4A1, EIF4G1, EIF4H, EIF5B, EIF6, ELAPOR1, ELAVL1, EMD, EMILIN1, EML2, EML4, ENO1, EPB41L1, EPHX1, EPPK1, EPRS1, EPS8L2, ERGIC1, ERH, ERLIN2, ERMP1, ERO1A, ERP29, ERP44, ESD, ETF1, ETHE1, EVL, EWSR1, EZR, F2, FABP5, FAM120A, FARSB, FASN, FBL, FBLN1, FBN1, FBP1, FERMT3, FGA, FGB, FGG, FH, FKBP15, FKBP1A, FKBP3, FKBP4, FLNA, FLNB, FLOT1, FMOD, FN1, FN3KRP, FTSJ3, FUBP1, FUBP3, FUS, FXR1, G3BP1, G3BP2, G6PD, GAA, GALK1, GANAB, GAPDH, GBP1, GBP2, GC, GDI1, GDI2, GFPT1, GFRA1, GFUS, GGCT, GIPC1, GLG1, GLO1, GLOD4, GLUL, GMFB, GNAI2, GNAS, GNB2, GOLGB1, GOLM1, GOT1, GOT2, GPD2, GPI, GPRC5A, GPX1, GPX4, GRHPR, GSR, GSTK1, GSTO1, GSTP1, H1-10, H1-5, H3-3A, H4C1, HACD3, HADH, HADHA, HADHB, HARS1, HBA1, HBB, HDGF, HDLBP, HEBP1, HEBP2, HIBADH, HINT1, HK1, HMGA1, HMGB1, HMGB2, HNRNPA0, HNRNPA2B1, HNRNPA3, HNRNPAB, HNRNPD, HNRNPDL, HNRNPF, HNRNPH1, HNRNPH2, HNRNPH3, HNRNPK, HNRNPL, HNRNPM, HNRNPR, HNRNPU, HNRNPUL1, HNRNPUL2, HP1BP3, HPX, HRG, HSD17B10, HSD17B12, HSD17B4, HSDL2, HSP90AA1, HSP90AB1, HSP90B1, HSPA2, HSPA4, HSPA5, HSPA8, HSPA9, HSPB1, HSPD1, HSPE1, HSPG2, HSPH1, HUWE1, HYOU1, IARS1, IARS2, IDH1, IDH2, IDH3A, IFI44L, IFIT1, IFIT3, ILF2, ILF3, IMMT, IMPDH2, IQGAP1, ISOC1, ITGB1, ITIH1, ITIH2, IVD, JCHAIN, JUP, KARS1, KHDRBS1, KHSRP, KIF13B, KIF16B, KIF5B, KLC2, KPNB1, KRT18, KRT2, KTN1, LAMB1, LAMP2, LAP3, LARS1, LASP1, LCP1, LDHA, LDHB, LETM1, LGALS1, LGALS3, LGALS3BP, LIMA1, LMAN1, LMAN2, LMNA, LMNB1, LMNB2, LONP1, LRBA, LRPPRC, LRRC59, LRRFIP1, LSP1, LTA4H, LTF, LUC7L2, LUC7L3, LUM, LYPLA1, M6PR, MACF1, MACROH2A1, MAGED2, MAP4, MAPK3, MAPRE1, MAPT, MARCKS, MAT2A, MATR3, MBOAT7, MCCC2, MDH1, MDH2, ME2, MECP2, MESD, MGST1, MIA3, MIF, MLEC, MLPH, MMUT, MRE11, MSN, MTAP, MTDH, MTHFD1, MUC1, MVP, MX1, MYDGF, MYH10, MYH11, MYH14, MYH9, MYL6, MYL9, MYLK, MYO1B, MYO1C, MYO6, MYOF, MZB1, NACA, NAGK, NAMPT, NANS, NAP1L1, NAP1L4, NAPA, NARS1, NASP, NAT1, NAXE, NCCRP1, NDUFA13, NDUFS1, NENF, NHERF1, NIT2, NNT, NONO, NOP56, NOP58, NPEPPS, NPM1, NQO1, NSF, NSFL1C, NUCB1, NUCKS1, NUCLEOLIN, NUMA1, NUP155, OAS2, OAS3, OAT, OGN, OLA1, OPLAH, ORM1, OXSR1, P3H1, P4HB, PA2G4, PAICS, PALLD, PAPSS2, PARK7, PARP1, PARP10, PCBD1, PCBP1, PCK2, PCNA, PCOLCE, PCYOX1, PDAP1, PDCD11, PDCD4, PDCD6IP, PDHB, PDIA3, PDIA4, PDIA6, PDLIM1, PDLIM5, PDLIM7, PDXDC1, PDXK, PEBP1, PFKL, PFN1, PGAM1, PGD, PGK1, PGLS, PGM1, PGM2, PGRMC1, PGRMC2, PHB1, PHB2, PHPT1, PKM, PKP3, PLAA, PLEC, PLG, PLIN3, PLS3, PML, PMM2, PNN, PNPO, POSTN, PPA1, PPIA, PPIB, PPM1A, PPP1CA, PPP2R1A, PPP5C, PQBP1, PRDX1, PRDX2, PRDX3, PRDX5, PRDX6, PRELP, PREP, PRKAR1A, PRKAR2A, PRKAR2B, PRKCD, PRKCSH, PRKDC, PRKRA, PRMT1, PRMT5, PRPF19, PRPF8, PSAP, PSMA1, PSMA2, PSMA4, PSMA5, PSMA6, PSMA7, PSMB1, PSMB3, PSMB8, PSMC1, PSMC2, PSMC4, PSMC6, PSMD1, PSMD2, PSMD4, PSMD7, PSMD9, PSME1, PSME2, PSPC1, PTBP1, PTGES3, PTGR1, PTPN1, PUF60, PYGB, PYGL, PYGM, QDPR, RAB10, RAB18, RAB1A, RAB7A, RABEP1, RACK1, RAD21, RAD50, RALY, RAN, RANBP2, RANBP3, RARS1, RBBP7, RBM14, RBM25, RBM3, RBM39, RCN1, RCN2, RCN3, RELA, RHOC, RIGI, RMDN1, RMDN3, RNASET2, RNF213, RNH1, RNPEP, RPL10, RPL10A, RPL11, RPL12, RPL13, RPL14, RPL15, RPL17, RPL18, RPL18A, RPL19, RPL21, RPL22, RPL23A, RPL24, RPL27, RPL27A, RPL3, RPL30, RPL31, RPL35A, RPL36, RPL4, RPL5, RPL6, RPL7, RPL7A, RPL8, RPL9, RPLP2, RPN1, RPN2, RPS11, RPS12, RPS13, RPS14, RPS15A, RPS16, RPS17, RPS18, RPS19, RPS2, RPS20, RPS21, RPS24, RPS25, RPS27L, RPS28, RPS3, RPS3A, RPS4X, RPS6, RPS7, RPS8, RPS9, RPSA, RRBP1, RTCB, RTN4, RUFY1, RUVBL1, RUVBL2, S100A11, S100A14, S100A7, S100A8, S100A9, SAFB, SAFB2, SAR1B, SART3, SBSN, SCARB2, SCP2, SCRN1, SDHA, SEC22B, SEC23B, SEC24C, SEC31A, SEL1L, SELENBP1, SERBP1, SERPINA1, SERPINA3, SERPINB1, SERPINB6, SERPINC1, SERPINH1, SF3A1, SF3B1, SF3B2, SF3B3, SFPQ, SFXN1, SFXN3, SGPL1, SH3BGRL, SHTN1, SLC12A2, SLC25A24, SLC25A3, SLC44A2, SLK, SMARCA4, SMARCC2, SMS, SND1, SNRNP200, SNRNP70, SNRPD1, SNRPD3, SNU13, SNX1, SNX2, SNX6, SOD1, SOD2, SORD, SPTAN1, SPTBN1, SQOR, SRP14, SRP9, SRRM2, SRRT, SRSF1, SRSF3, SRSF5, SRSF7, SSB, SSBP1, SSR1, STARD10, STAT1, STAT3, STIP1, STOM, STRAP, SUB1, SUCLG2, SUPT5H, SYAP1, SYNCRIP, TAGLN, TAGLN2, TALDO1, TAPBP, TARS1, TBCB, TCERG1, TCP1, TF, TGFBI, TGM2, THBS2, THRAP3, TKT, TLN1, TM9SF2, TMED10, TMED7, TMED9, TMPO, TNC, TOP1, TOR1AIP1, TPD52, TPD52L2, TPI1, TPM1, TPM3, TPM4, TPP1, TPR, TPT1, TRAP1, TRIM21, TRIM25, TRIM28, TRPS1, TSN, TST, TTLL12, TTR, TUBA4A, TUBB, TUBB8, TUFM, TWF1, TWF2, TXN, TXNDC17, TXNDC5, TXNL1, TYMP, U2SURP, UBA1, UBA2, UBA6, UBA7, UBAP2L, UBE2I, UBE2M, UBE2N, UGDH, UPF1, UQCRC1, UQCRC2, USO1, USP14, USP5, USP9X, VAPB, VARS1, VAT1, VCAN, VCL, VCP, VDAC1, VDAC2, VDAC3, VIM, VPS35, VTN, WARS1, WDR1, XPO1, XRCC5, XRCC6, XRN2, YBX1, YWHAB, YWHAE, YWHAG, YWHAH, YWHAQ, YWHAZ, ZC3H15, ZNF207, ZNF638, ZYX

Column: 216_2019_1983_MOESM2_ESM.xlsx-Supplementary_table_2-Gene_names
Caption: A total of 1426 common proteins were identified among the MSI segments (ESM, Table **S4**)  (XLSX 247 kb)
Genes (1315): A1BG, A2M, AARS1, ABAT, ABCD3, ABCE1, ABCF1, ABCF3, ABHD14B, ACAA1, ACADM, ACADSB, ACADVL, ACAT1, ACBD3, ACIN1, ACLY, ACO2, ACOT13, ACOX3, ACP1, ACSF2, ACSL1, ACSL3, ACTL6A, ACTN1, ACTN4, ACTR2, ACTR3, ADAR, ADH1A, ADH5, ADIRF, ADRM1, ADSS2, AEBP1, AFDN, AGA, AGL, AGR2, AGR3, AGT, AHCY, AHNAK, AHSG, AIMP1, AK1, AK2, AKAP9, AKR1A1, AKR7A2, AKR7A3, ALB, ALCAM, ALDH16A1, ALDH18A1, ALDH2, ALDH5A1, ALDH6A1, ALDH7A1, ALDH9A1, ALDOA, ALDOC, ALYREF, AMBP, ANK3, ANP32A, ANP32B, ANXA1, ANXA11, ANXA4, ANXA5, ANXA6, ANXA7, AP1M2, AP2M1, AP3B1, AP3D1, APCS, APEH, APEX1, API5, APIP, APMAP, APOA1, APOA2, APOA4, APOB, APOBR, APOD, APOE, APOH, APOL2, APPL1, APRT, ARCN1, ARFGEF1, ARFIP2, ARG1, ARHGAP1, ARHGAP35, ARHGDIA, ARHGDIB, ARL1, ARL3, ARL8B, ARPC1B, ARPC2, ARPC3, ARPC4, ARPC5, ASAH1, ASMTL, ASPH, ASPN, ASS1, ATIC, ATL3, ATOX1, ATP13A1, ATP1A1, ATP1B1, ATP2A2, ATP2A3, ATP2B4, ATP5F1A, ATP5F1B, ATP5F1D, ATP5PB, ATP5PO, ATP6V1A, ATP6V1B2, ATXN2L, AZGP1, B2M, BAG1, BAG3, BAX, BAZ1B, BCAM, BCAP31, BCAS1, BCL2L13, BCLAF1, BGN, BLMH, BLVRA, BLVRB, BROX, BSG, BST2, BTF3, BUB3, C1QBP, C3, C4BPA, C7, C8A, CA1, CA12, CA2, CACYBP, CAD, CALD1, CALML3, CALML5, CALR, CALU, CAND1, CANX, CAP1, CAPG, CAPN1, CAPN2, CAPNS1, CAPRIN1, CAPS, CAPZA1, CAPZA2, CAPZB, CARS1, CASK, CASP14, CAST, CAT, CBFB, CBR1, CBX1, CBX3, CBX5, CCAR2, CCDC124, CCDC6, CCT2, CCT3, CCT4, CCT5, CCT6A, CCT7, CCT8, CD44, CD47, CD59, CD5L, CDC37, CDC42, CDC5L, CDH1, CDK5RAP3, CDS2, CDV3, CFB, CFH, CFL1, CGN, CHCHD3, CHMP4B, CHTOP, CIRBP, CKAP4, CKAP5, CLEC3B, CLIC1, CLIC4, CLINT1, CLMN, CLTA, CLTC, CLU, CMA1, CMAS, CMBL, CMPK1, CMPK2, CNDP2, CNOT12, CNP, CNPY2, COL12A1, COL14A1, COL1A1, COL1A2, COL3A1, COL6A1, COL6A2, COL6A3, COMP, COPA, COPB1, COPB2, COPE, COPG1, CORO1A, CORO1B, CORO1C, COTL1, COX4I1, COX5B, CP, CPA3, CPNE1, CPNE3, CPSF6, CPSF7, CRABP2, CRAT, CRIP1, CRIP2, CRISPLD1, CRK, CS, CSDE1, CSE1L, CSNK2B, CSRP1, CST3, CSTA, CSTB, CTBP1, CTHRC1, CTNNA1, CTNNB1, CTNND1, CTPS2, CTSB, CTSD, CTTN, CUL3, CYB5A, CYB5R1, CYB5R3, CYCS, CYP4X1, CYRIB, DARS1, DAZAP1, DBI, DBN1, DBNL, DCD, DCLK1, DCN, DCPH1, DCTN1, DCTN2, DCXR, DDB1, DDOST, DDX1, DDX17, DDX23, DDX46, DDX5, DDX6, DECR1, DECR2, DEK, DENR, DHRS2, DHX15, DHX9, DIP2B, DKC1, DLD, DLST, DNAJA1, DNAJA3, DNAJB1, DNAJB11, DNM2, DNPEP, DNPH1, DOP1B, DPP3, DPP7, DPT, DPYSL2, DPYSL3, DRG1, DSC1, DSG1, DSG2, DSP, DSTN, DYNC1H1, DYNC1I2, DYNC1LI1, DYNLL1, ECE1, ECH1, ECHDC3, ECHS1, ECI1, ECI2, ECM1, EEA1, EEF1B2, EEF1D, EEF1G, EEF2, EFEMP1, EFTUD2, EHD4, EIF2AK2, EIF2S1, EIF2S2, EIF3A, EIF3B, EIF3D, EIF3F, EIF3G, EIF3I, EIF3J, EIF3L, EIF4A1, EIF4A2, EIF4A3, EIF4B, EIF4E, EIF4G1, EIF4G2, EIF4H, EIF5B, EIF6, ELAPOR1, ELAVL1, ELOB, ELOC, EMD, EMILIN1, EML2, EML4, ENDOD1, ENO1, EPB41L1, EPHX1, EPHX2, EPPK1, EPRS1, EPS8L2, ERGIC1, ERH, ERLIN2, ERMP1, ERO1A, ERP29, ERP44, ESD, ESYT1, ETF1, ETFB, ETHE1, EVL, EWSR1, EZR, F2, FABP5, FAH, FAM120A, FARP1, FARSA, FARSB, FASN, FBL, FBLN1, FBLN2, FBN1, FBP1, FBXO22, FERMT3, FGA, FGB, FGG, FH, FKBP15, FKBP1A, FKBP2, FKBP3, FKBP4, FKBP9, FLG, FLG2, FLII, FLNA, FLNB, FLOT1, FLOT2, FMOD, FMR1, FN1, FN3KRP, FTH1, FTSJ3, FUBP1, FUBP3, FUS, FXR1, G3BP1, G3BP2, G6PD, GAA, GALE, GALK1, GALNT6, GANAB, GAPDH, GAPVD1, GBP1, GBP2, GC, GCLC, GCN1, GDAP1, GDI1, GDI2, GFPT1, GFRA1, GFUS, GGCT, GIPC1, GLG1, GLO1, GLOD4, GLRX, GLUL, GMDS, GMFB, GMPPB, GMPR2, GNAI2, GNAS, GNB1, GNB2, GNPDA1, GNS, GOLGA3, GOLGB1, GOLM1, GOLM2, GORASP2, GOT1, GOT2, GPD1L, GPD2, GPI, GPRC5A, GPX1, GPX4, GRHPR, GSDMD, GSN, GSR, GSS, GSTK1, GSTO1, GSTP1, GYG1, H1-0, H1-10, H1-5, H3-3A, H4C1, HACD3, HADH, HADHA, HADHB, HARS1, HBA1, HBB, HBD, HDGF, HDGFL2, HDLBP, HEBP1, HEBP2, HELZ2, HEXA, HEXB, HEXIM1, HGS, HIBADH, HIBCH, HINT1, HINT2, HK1, HLA-F, HM13, HMGA1, HMGB1, HMGB2, HMGB3, HNRNPA0, HNRNPA2B1, HNRNPA3, HNRNPAB, HNRNPD, HNRNPDL, HNRNPF, HNRNPH1, HNRNPH2, HNRNPH3, HNRNPK, HNRNPL, HNRNPM, HNRNPR, HNRNPU, HNRNPUL1, HNRNPUL2, HOOK1, HP1BP3, HPGD, HPRT1, HPX, HRG, HRNR, HSD17B10, HSD17B12, HSD17B4, HSDL2, HSP90AA1, HSP90AB1, HSP90B1, HSPA2, HSPA4, HSPA5, HSPA8, HSPA9, HSPB1, HSPD1, HSPE1, HSPG2, HSPH1, HUWE1, HYOU1, IARS1, IARS2, IDH1, IDH2, IDH3A, IFI16, IFI44, IFI44L, IFIT1, IFIT3, IGF2R, ILF2, ILF3, IMMT, IMPA1, IMPDH2, INPP4B, IQGAP1, IRAK2, ISOC1, ITGB1, ITIH1, ITIH2, ITIH4, IVD, JCHAIN, JUP, KARS1, KCTD12, KHDRBS1, KHSRP, KIF13B, KIF16B, KIF5B, KLC2, KNG1, KPLCE, KPNB1, KPRP, KRT1, KRT10, KRT14, KRT16, KRT17, KRT18, KRT19, KRT2, KRT5, KRT6A, KRT77, KRT78, KRT8, KRT80, KRT9, KTN1, KYAT3, LACTB, LAMB1, LAMC1, LAMP1, LAMP2, LAP3, LARP1, LARS1, LASP1, LCP1, LDHA, LDHB, LETM1, LGALS1, LGALS3, LGALS3BP, LHPP, LIG3, LIMA1, LMAN1, LMAN2, LMNA, LMNB1, LMNB2, LONP1, LPP, LRBA, LRPPRC, LRRC59, LRRFIP1, LSP1, LTA4H, LTF, LUC7L2, LUC7L3, LUM, LYPLA1, M6PR, MACF1, MACROH2A1, MAGED2, MAN1A1, MAP2K1, MAP2K2, MAP4, MAPK3, MAPRE1, MAPT, MARCKS, MAT2A, MAT2B, MATR3, MAVS, MBOAT7, MCCC2, MDH1, MDH2, ME2, MECP2, MESD, MGP, MGST1, MIA3, MIF, MLEC, MLPH, MMUT, MRE11, MSN, MT-CO2, MTAP, MTCH2, MTDH, MTHFD1, MUC1, MVP, MX1, MYDGF, MYG1, MYH10, MYH11, MYH14, MYH9, MYL6, MYL9, MYLK, MYO18A, MYO1B, MYO1C, MYO6, MYOF, MZB1, NAA10, NACA, NAGK, NAMPT, NANS, NAP1L1, NAP1L4, NAPA, NAPRT, NARS1, NASP, NAT1, NAXE, NCCRP1, NCEH1, NDRG1, NDUFA13, NDUFB11, NDUFS1, NDUFV1, NENF, NFKB2, NHERF1, NHERF2, NIBAN2, NIT2, NME3, NNMT, NNT, NOLC1, NONO, NOP56, NOP58, NPEPPS, NPM1, NQO1, NSF, NSFL1C, NUCB1, NUCB2, NUCKS1, NUCLEOLIN, NUDC, NUDT9, NUMA1, NUP155, NUP210, OAS1, OAS2, OAS3, OAT, ODR4, OGDH, OGN, OLA1, OLFML3, OPLAH, ORM1, OSBP, OTUB1, OXSR1, P3H1, P4HA1, P4HA2, P4HB, PA2G4, PACS1, PAFAH1B1, PAICS, PALLD, PAPSS1, PAPSS2, PARK7, PARP1, PARP10, PARP14, PAXX, PCBD1, PCBP1, PCK2, PCM1, PCNA, PCNP, PCOLCE, PCYOX1, PDAP1, PDCD11, PDCD4, PDCD6IP, PDHA1, PDHB, PDIA3, PDIA4, PDIA6, PDLIM1, PDLIM5, PDLIM7, PDXDC1, PDXK, PEBP1, PFDN4, PFKL, PFN1, PFN2, PGAM1, PGD, PGK1, PGLS, PGM1, PGM2, PGRMC1, PGRMC2, PHB1, PHB2, PHPT1, PIP, PITPNA, PKM, PKP3, PLAA, PLEC, PLG, PLIN3, PLOD3, PLS3, PLSCR1, PML, PMM2, PNN, PNPO, POLR2B, POR, POSTN, PPA1, PPA2, PPIA, PPIB, PPL, PPM1A, PPM1G, PPP1CA, PPP1CB, PPP1R7, PPP2R1A, PPP5C, PPP6R3, PQBP1, PRDX1, PRDX2, PRDX3, PRDX5, PRDX6, PRELP, PREP, PREX1, PRKACA, PRKAR1A, PRKAR2A, PRKAR2B, PRKCD, PRKCSH, PRKDC, PRKRA, PRMT1, PRMT5, PRPF19, PRPF8, PRRC1, PRXL2A, PSAP, PSMA1, PSMA2, PSMA4, PSMA5, PSMA6, PSMA7, PSMB1, PSMB3, PSMB4, PSMB6, PSMB8, PSMB9, PSMC1, PSMC2, PSMC3, PSMC4, PSMC6, PSMD1, PSMD2, PSMD3, PSMD4, PSMD6, PSMD7, PSMD8, PSMD9, PSME1, PSME2, PSPC1, PTBP1, PTGES3, PTGR1, PTGR2, PTK2, PTPN1, PUF60, PURA, PYCR1, PYGB, PYGL, PYGM, QDPR, RAB10, RAB14, RAB18, RAB1A, RAB35, RAB7A, RABEP1, RACK1, RAD21, RAD23B, RAD50, RALY, RAN, RANBP1, RANBP2, RANBP3, RANGAP1, RARS1, RB1CC1, RBBP7, RBM14, RBM25, RBM3, RBM39, RBM47, RCC1, RCC2, RCN1, RCN2, RCN3, RDX, RELA, RHOA, RHOC, RIGI, RMDN1, RMDN3, RNASET2, RNF213, RNH1, RNPEP, RO60, ROCK2, RPL10, RPL10A, RPL11, RPL12, RPL13, RPL14, RPL15, RPL17, RPL18, RPL18A, RPL19, RPL21, RPL22, RPL23, RPL23A, RPL24, RPL27, RPL27A, RPL3, RPL30, RPL31, RPL35A, RPL36, RPL4, RPL5, RPL6, RPL7, RPL7A, RPL8, RPL9, RPLP2, RPN1, RPN2, RPS11, RPS12, RPS13, RPS14, RPS15, RPS15A, RPS16, RPS17, RPS18, RPS19, RPS2, RPS20, RPS21, RPS24, RPS25, RPS27L, RPS28, RPS3, RPS3A, RPS4X, RPS6, RPS7, RPS8, RPS9, RPSA, RRBP1, RTCB, RTN4, RUFY1, RUVBL1, RUVBL2, S100A10, S100A11, S100A14, S100A7, S100A8, S100A9, SACM1L, SAFB, SAFB2, SAMHD1, SAR1B, SARNP, SART1, SART3, SBSN, SCARB2, SCCPDH, SCIN, SCP2, SCRN1, SDC4, SDHA, SEC13, SEC22B, SEC23B, SEC24C, SEC31A, SEC63, SEL1L, SELENBP1, SERBP1, SERPINA1, SERPINA3, SERPINB1, SERPINB12, SERPINB6, SERPINC1, SERPINF1, SERPINH1, SF1, SF3A1, SF3B1, SF3B2, SF3B3, SFPQ, SFXN1, SFXN3, SGPL1, SH3BGRL, SHTN1, SKP1, SLC12A2, SLC25A24, SLC25A3, SLC27A2, SLC3A2, SLC44A2, SLK, SMARCA4, SMARCA5, SMARCC2, SMC1A, SMC3, SMS, SND1, SNRNP200, SNRNP70, SNRPD1, SNRPD3, SNU13, SNX1, SNX2, SNX5, SNX6, SOD1, SOD2, SORD, SP100, SPR, SPTAN1, SPTBN1, SQOR, SQSTM1, SRC, SRP14, SRP68, SRP72, SRP9, SRPRB, SRRM2, SRRT, SRSF1, SRSF3, SRSF5, SRSF6, SRSF7, SSB, SSBP1, SSH3, SSR1, SSR4, STARD10, STAT1, STAT2, STAT3, STAU1, STIM1, STIP1, STOM, STRAP, STRN3, SUB1, SUCLG2, SUOX, SUPT16H, SUPT5H, SYAP1, SYNCRIP, TACSTD2, TAGLN, TAGLN2, TALDO1, TAP2, TAPBP, TARS1, TBCA, TBCB, TBL2, TCEA1, TCERG1, TCP1, TF, TFRC, TGFBI, TGM1, TGM2, THBS1, THBS2, THOP1, THRAP3, TKFC, TKT, TLN1, TM9SF2, TM9SF4, TMED10, TMED2, TMED7, TMED9, TMEM165, TMOD3, TMPO, TNC, TNPO1, TOM1, TOMM70, TOP1, TOR1AIP1, TP53BP1, TPD52, TPD52L1, TPD52L2, TPI1, TPM1, TPM2, TPM3, TPM4, TPP1, TPR, TPT1, TRA2B, TRAP1, TRIM21, TRIM25, TRIM28, TRIP11, TRMT112, TRPS1, TSLIG3B, TSN, TSNAX, TST, TSTD1, TTLL12, TTR, TUBA4A, TUBB, TUBB8, TUFM, TWF1, TWF2, TXN, TXNDC17, TXNDC5, TXNL1, TYMP, U2SURP, UBA1, UBA2, UBA3, UBA6, UBA7, UBAP2L, UBE2I, UBE2K, UBE2L3, UBE2L6, UBE2M, UBE2N, UBTF, UFSP2, UGDH, UGGT1, UGP2, UPF1, UQCRC1, UQCRC2, USO1, USP10, USP14, USP5, USP9X, UTP14A, VAMP8, VAPB, VARS1, VAT1, VCAN, VCL, VCP, VDAC1, VDAC2, VDAC3, VIM, VPS35, VTN, WARS1, WDR1, XPNPEP1, XPO1, XRCC5, XRCC6, XRN2, YARS1, YBX1, YWHAB, YWHAE, YWHAG, YWHAH, YWHAQ, YWHAZ, ZC3H15, ZNF207, ZNF638, ZYX
